Paper: PMC10041730
Gene lists read by software from the paper's tables and supplementary files (Rummagene). Names were converted to human gene symbols, whatever the organism studied; row order is not kept.

Column: fcell-11-1147434.nxml--Unnamed_0
Genes (7): ADAM9, EPO, IL10, IL13, LPL, LTB4R, TREM2
